Paper: PMC10031011
Gene lists read by software from the paper's tables and supplementary files (Rummagene). Names were converted to human gene symbols, whatever the organism studied; row order is not kept.

Column: Table7.XLSX-Sheet1-name; Table7.XLSX-Sheet1-shared_name
Caption: Click here for additional data file
Genes (32): AKT1, APP, AR, CDK1, CXCL8, CXCR4, CYP1A1, EGFR, ERBB2, ESR1, F2, GAPDH, HDAC1, HIF1A, HSP90AA1, JAK2, LCK, MAPK1, MAPK8, MMP2, MTOR, NFKB1, NOS2, PIK3CA, PIK3R1, PPARA, PPARG, PRKCA, RELA, RXRB, STAT3, VEGFA

Column: Table4.XLSX-Sheet1-Unnamed_0
Caption: Click here for additional data file
Genes (15): AKT1, EGFR, ESR1, HDAC1, HSP90AA1, JAK2, LCK, MAPK1, MAPK8, NFKB1, PIK3CA, PIK3R1, RELA, STAT3, VEGFA

Column: Table1.XLSX-Components-Targets-CHRM4; Table5.XLSX-Information_of_C-T_network-CHRM4
Caption: Click here for additional data file
Genes (207): ABCB1, ABCG2, ABL1, ACE, ACHE, ADAM17, ADH1C, ADRA2C, AGPAT2, AHR, AKR1A1, AKT1, ALB, ALDH1A1, ALDH3A1, ALOX5, AMY1A, ANPEP, APEX1, APP, AR, ARG1, ATP4A, AXL, BACE1, BCHE, BCL2, BCL2L1, BMP4, BRAF, BRD2, BRD3, CA1, CA2, CA4, CA6, CACNA1B, CAPN1, CASP3, CCNH, CCR4, CDK1, CDK4, CFTR, CHRM1, CHRM2, CHRM3, CLK1, CNR1, CNR2, CTSB, CTSC, CTSD, CTSG, CTSS, CXCL8, CXCR1, CXCR2, CXCR4, CYP17A1, CYP19A1, CYP1A1, CYP1A2, CYP1B1, CYP2A6, CYP2C19, CYP2C9, CYP2D6, CYP3A4, DHODH, DNMT1, DNMT3A, EDNRA, EDNRB, EGFR, EPHB2, EPHX1, EPHX2, ERBB2, ESR1, ESR2, F2, F3, FABP5, FADS1, FGFR1, FLT1, FLT3, FLT4, FUCA1, FUT7, G6PD, GAPDH, GC, GLI2, GPR55, GRIN2B, GUSB, GYS1, HDAC1, HIF1A, HMGCR, HMOX1, HPRT1, HRH2, HSD11B1, HSP90AA1, HTR2A, HTR2C, HTR7, IDO1, IGFBP3, IKBKB, IL2, INSR, ITGB2, JAK2, KDM4C, KDR, KIT, LCK, MAPK1, MAPK10, MAPK8, MAPT, MDM2, MIF, MME, MMP1, MMP14, MMP2, MMP3, MMP9, MPO, MTOR, NFKB1, NFKBIA, NOS1, NOS2, NOS3, NR0B2, NR1H2, NR1I3, NR3C1, NR3C2, NTRK1, ODC1, P2RX7, PARP1, PDE4D, PDE5A, PDGFRB, PIK3CA, PIK3CB, PIK3CG, PIK3R1, PLA2G10, PLK1, PPARA, PPARD, PPARG, PRKAB1, PRKCA, PRKCQ, PTGER3, PTGES, PTGFR, PTGS1, PTGS2, PTPN2, PTPN6, PTPRC, RBP4, RELA, RET, RORA, RORC, RPS6KB1, RXRB, SCD, SHBG, SHH, SIRT1, SLC6A4, SNCA, SRD5A1, STAT1, STAT3, STS, SYK, TACR1, TBXAS1, TGFBR1, TLR4, TLR9, TNF, TNNI3K, TOP1, TRPM8, TRPV1, TSPO, TTR, UGT2B7, VCP, VDR, VEGFA, XDH

Column: Table1.XLSX-652_targets_associated_FA-ABAT
Caption: Click here for additional data file
Genes (650): ABCB1, ABCC1, ABCG2, ABL1, ACACB, ACE, ACHE, ACKR3, ACP3, ACVR1B, ADAM17, ADAMTS4, ADAMTS5, ADCY5, ADH1B, ADH1C, ADORA1, ADORA2A, ADORA2B, ADORA3, ADRA1A, ADRA1B, ADRA1D, ADRA2A, ADRA2B, ADRA2C, ADRB1, ADRB2, ADRB3, AGPAT2, AHCY, AHR, AKR1A1, AKR1B1, AKR1B10, AKR1C1, AKR1C2, AKR1C3, AKR1C4, AKT1, ALB, ALDH1A1, ALDH2, ALDH3A1, ALDH5A1, ALK, ALOX12, ALOX15, ALOX5, ALOX5AP, ALPG, ALPL, AMPD3, AMY1A, ANPEP, AOC3, APEX1, APH1A, APH1B, APP, AR, ARG1, ASAH1, ATIC, ATP4A, ATP4B, AURKA, AURKB, AVPR1A, AVPR2, AXL, BACE1, BCHE, BCL2, BCL2L1, BDKRB2, BMP1, BMP4, BMPR1A, BRAF, BRD1, BRD2, BRD3, BRD4, BRDT, BRPF1, CA1, CA12, CA13, CA14, CA2, CA3, CA4, CA5A, CA5B, CA6, CA7, CA9, CACNA1B, CACNA2D1, CALM1, CAMK2B, CAPN1, CASP3, CASP7, CBR1, CCNA1, CCNA2, CCNB1, CCNB2, CCNB3, CCND1, CCND2, CCND3, CCNE1, CCNE2, CCNH, CCNT1, CCR2, CCR4, CD38, CDC25A, CDC25B, CDC45, CDC7, CDK1, CDK2, CDK4, CDK5, CDK5R1, CDK6, CDK7, CDK8, CDK9, CES1, CES2, CFTR, CHAT, CHEK1, CHEK2, CHRM1, CHRM2, CHRM3, CHRM4, CHRM5, CHRNA4, CHRNA7, CHRNB2, CISD1, CLK1, CLK4, CMA1, CNR1, CNR2, COMT, CPA1, CREBBP, CRHR1, CSF1R, CSNK1G1, CSNK2A1, CTSB, CTSC, CTSD, CTSG, CTSK, CTSL, CTSS, CXCL8, CXCR1, CXCR2, CXCR4, CYP11B1, CYP11B2, CYP17A1, CYP19A1, CYP1A1, CYP1A2, CYP1B1, CYP26A1, CYP26B1, CYP2A6, CYP2C19, CYP2C9, CYP2D6, CYP3A4, CYP51A1, DAO, DAPK1, DBF4, DBH, DHODH, DNM1, DNMT1, DNMT3A, DPP4, DRD1, DRD2, DRD3, DRD4, DRD5, DUSP3, DYRK1A, DYRK1B, EBP, ECE1, ECE2, EDNRA, EDNRB, EGFR, EGLN1, EIF4A1, ELAVL1, ENPP2, EPHB2, EPHB3, EPHB4, EPHX1, EPHX2, ERBB2, ERN1, ESR1, ESR2, ESRRA, ESRRB, ESRRG, EZR, F10, F2, F3, F7, FAAH, FABP1, FABP2, FABP3, FABP4, FABP5, FADS1, FBP1, FDFT1, FFAR1, FFAR4, FGFR1, FGR, FLT1, FLT3, FLT4, FNTA, FNTB, FOLH1, FUCA1, FUT4, FUT7, FYN, G6PD, GABBR1, GABBR2, GABRA1, GABRA2, GABRA3, GABRA5, GABRB2, GABRB3, GABRG2, GAPDH, GC, GCGR, GLI1, GLI2, GLO1, GLRA1, GPBAR1, GPR18, GPR35, GPR55, GRIA2, GRIN1, GRIN2B, GRK2, GRK6, GRM1, GRM2, GRM4, GRM5, GSK3A, GSK3B, GSR, GSTK1, GUSB, GYS1, HAO1, HCAR2, HCN1, HDAC1, HDAC10, HDAC11, HDAC2, HDAC3, HDAC6, HDAC8, HIF1A, HLCS, HMGCR, HMOX1, HNF4A, HPRT1, HRH1, HRH2, HRH3, HRH4, HSD11B1, HSD11B2, HSD17B1, HSD17B14, HSD17B2, HSD17B3, HSP90AA1, HSPA1A, HTR1A, HTR1B, HTR1D, HTR2A, HTR2B, HTR2C, HTR3A, HTR5A, HTR6, HTR7, ICAM1, ICMT, IDH1, IDO1, IGF1R, IGFBP3, IKBKB, IL2, IMPDH2, INMT, INSR, ITGAL, ITGB2, ITK, JAK1, JAK2, JAK3, KAT2B, KCNA1, KCNA3, KCNA4, KCNE1, KCNH2, KCNJ3, KCNJ5, KCNJ6, KCNMA1, KCNN4, KCNQ1, KDM1A, KDM2A, KDM4C, KDM4E, KDM5C, KDR, KIF11, KISS1R, KIT, KLK1, KLK2, LCK, LDHA, LDHB, LIPE, LRRK2, LTA4H, LTB4R, LYN, MAOA, MAOB, MAP2, MAP2K1, MAP3K8, MAP4K4, MAPK1, MAPK10, MAPK14, MAPK8, MAPK9, MAPKAPK2, MAPKAPK3, MAPKAPK5, MAPT, MB, MC4R, MCHR1, MCL1, MDM2, MET, METAP2, MGLL, MIF, MME, MMP1, MMP12, MMP13, MMP14, MMP2, MMP3, MMP8, MMP9, MPG, MPI, MPL, MPO, MST1R, MTAP, MTNR1A, MTNR1B, MTOR, MYLK, NAAA, NAE1, NAMPT, NAT1, NCSTN, NEK2, NEK6, NFE2L2, NFKB1, NFKBIA, NISCH, NMUR2, NOS1, NOS2, NOS3, NOX4, NPBWR1, NPC1L1, NPY5R, NQO1, NQO2, NR0B2, NR1H2, NR1H3, NR1H4, NR1I2, NR1I3, NR3C1, NR3C2, NT5E, NTRK1, NTRK2, NUAK1, NUDT1, ODC1, OPRD1, OPRK1, OPRM1, OXER1, P2RX3, P2RX7, PABPC1, PARP1, PDE10A, PDE1C, PDE2A, PDE4B, PDE4D, PDE5A, PDE7A, PDE9A, PDGFRA, PDGFRB, PDK1, PDPK1, PFKFB3, PGD, PGF, PGGT1B, PGR, PHF8, PIK3CA, PIK3CB, PIK3CG, PIK3R1, PIM1, PIM2, PIM3, PIP4K2C, PKN1, PLA2G10, PLA2G1B, PLA2G2A, PLA2G4A, PLA2G5, PLAA, PLG, PLK1, PLK4, PNP, POLB, PPARA, PPARD, PPARG, PREP, PRKAB1, PRKCA, PRKCE, PRKCG, PRKCI, PRKCQ, PRKD2, PRKDC, PRMT1, PRMT3, PSEN1, PSEN2, PSENEN, PSMB5, PTGDR, PTGDR2, PTGER1, PTGER2, PTGER3, PTGER4, PTGES, PTGFR, PTGS1, PTGS2, PTK2, PTK2B, PTK6, PTP4A3, PTPN1, PTPN2, PTPN6, PTPRA, PTPRB, PTPRC, PTPRS, PYGL, QDPR, QPCT, RAF1, RAPGEF4, RARA, RARB, RARG, RBP4, RELA, RET, RGS4, RGS8, RNASEH1, ROCK1, ROCK2, RORA, RORB, RORC, RPS6KA1, RPS6KA3, RPS6KB1, RPS6KB2, RXRA, RXRB, RXRG, SAE1, SCD, SCN2A, SCN5A, SERPINA6, SERPINE1, SHBG, SHH, SIGMAR1, SIRT1, SIRT2, SLC10A2, SLC16A1, SLC16A3, SLC18A2, SLC22A12, SLC22A6, SLC28A3, SLC5A1, SLC5A2, SLC5A4, SLC6A2, SLC6A3, SLC6A4, SLC6A5, SLC8B1, SNCA, SQLE, SRC, SRD5A1, SRD5A2, SREBF2, ST3GAL3, ST6GAL1, STAT1, STAT3, STS, SYK, TAAR1, TACR1, TACR2, TAS2R31, TBXA2R, TBXAS1, TDO2, TDP1, TEK, TERT, TGFBR1, THRA, THRB, TLR4, TLR9, TMIGD3, TNF, TNKS, TNKS2, TNNC1, TNNI3, TNNI3K, TNNT2, TOP1, TOP2A, TRPA1, TRPM8, TRPV1, TRPV3, TSPO, TTK, TTR, TUBB1, TUBB3, TYK2, TYMP, TYR, UBA2, UGT2B7, UPP1, VCP, VDR, VEGFA, WEE1, XDH, XPO1, YWHAG
